Gene lists read by software from the paper's tables and supplementary files (Rummagene). Names were converted to human gene symbols, whatever the organism studied; row order is not kept.

Genes (12): ADH1B, ADH1C, ADH4, ADH7, ALDH2, CAT, CYP2E1, GPX1, GPX2, GPX4, SOD1, SOD2
Column: v1.xml-Table_3-Unnamed_0

Paper: PMC3210881
